Paper: PMC4031971
Gene lists read by software from the paper's tables and supplementary files (Rummagene). Names were converted to human gene symbols, whatever the organism studied; row order is not kept.

Column: 1471-2407-14-324.nxml--Cohort_I_n_168
Caption: for the candidate biomarkers were evaluated using immunohistochemistry with 45 full-face FFPE specimens representing 4**3**  Incidence of molecular marker immunopositivity in OSCC (Cohort III)AZGP1 cytoplasmicAZGP1 nuclearBTG2CBX2CNTNAP2NME5S100A8SCUBE2SERPINA11STC2STK32BSUSD3UBE2CWHSC1L1
Genes (15): STK32B, NSD3, STC2, SCUBE2, PIP, SERPINA11, NME5, CBX2, UBE2C, SUSD3, BTG2, AZGP1, CNTNAP2, S100A8, DNALI1

Column: 1471-2407-14-324.nxml--Biomarker
Genes (12): BTG2, S100A8, NME5, SCUBE2, SERPINA11, NSD3, STK32B, CNTNAP2, UBE2C, SUSD3, STC2, CBX2
